Paper: PMC10081255 (part 1 of 3)
Gene lists read by software from the paper's tables and supplementary files (Rummagene). Names were converted to human gene symbols, whatever the organism studied; row order is not kept.

Column: media-2.xlsx-Table_S1_-_Antibodies-Experiment_1_-_Pilot
Caption: as well as an expanded set of 40 paired cell-signaling antibodies (Fig 2A and **Table S1**)
Genes (7): FOXO1 GATA1 POU5F1 RBFOX3 RPS6 SOX2 STAT3

Column: media-2.xlsx-Table_S2_-_Peaks-Unnamed_4
Caption: as well as an expanded set of 40 paired cell-signaling antibodies (Fig 2A and **Table S1**)
Genes (1184): A2ML1 AAMDC AARS2 AASS ABCA1 ABCB10 ABCB8 ABCC8 ABCG8 ABHD1 ABHD12B ABHD17C ABHD3 ABI2 ABTB2 ACBD6 ACE2 ACOT1 ACSM6 ACTN2 ACTR3B ACTR6 ACVR2A ADAM22 ADAR ADAT2 ADCY2 ADD2 ADGRB3 ADGRF3 ADGRG1 ADGRG3 ADGRV1 ADH5 ADNP ADRA1A AFDN AFG2B AGAP5 AGPAT4 AICDA AKAP3 AKNAD1 ALDH2 ALDH3A1 ALDH4A1 ALDOA ALG8 ALKBH1 ALKBH2 ALKBH8 AMN1 AMOT ANGPT1 ANKDD1A ANKFN1 ANKHD1 ANKRD11 ANKRD12 ANKRD53 ANLN ANO5 ANOS1 ANP32E AP3M1 AP3S2 APBA2 APC APIP APLF APOLD1 ARAP2 ARB2A ARFGAP2 ARFIP1 ARGLU1 ARHGAP11A ARHGAP12 ARHGAP21 ARHGAP32 ARHGAP35 ARHGEF26 ARHGEF6 ARMC8 ARNT2 ARX ASAP2 ASCL1 ASTN1 ATF6 ATG14 ATN1 ATP11B ATP1A4 ATP6V1A ATP6V1B1 ATP8B1 ATRN ATXN1 ATXN10 AURKA AVIL B3GAT2 BAG4 BARHL1 BBC3 BBS2 BCAN BCL10 BCL2L14 BEND4 BHLHE40 BICD1 BIRC5 BLID BMPER BMPR1B BNIP2 BPTF BRINP2 BRINP3 BTBD19 BTG2 BUB1 C11orf71 C12orf42 C18orf54 C1GALT1 C1QL1 C1orf74 C1orf94 C2CD3 C2orf42 C3orf38 C3orf70 C4orf46 C5AR2 C6orf62 C9orf72 CA12 CA5B CACNG5 CADM1 CADPS CAMK2G CAMSAP1 CAPG CAPRIN1 CAPZA2 CARMIL1 CARS1 CASD1 CASP7 CAV2 CBFB CBS CCDC18 CCDC82 CCNB2 CCND2 CCNE2 CCNH CCNY CCR6 CD200R1 CD34 CD84 CDC42BPB CDC5L CDCA4 CDCA7 CDCP1 CDH2 CDH4 CDIN1 CDK1 CDKN1B CDX1 CEBPZ CENPA CEP128 CEP15 CEP192 CEP55 CERS6 CETN3 CGREF1 CHD2 CHD6 CHD7 CHEK1 CHST10 CHST3 CHST9 CIROZ CKAP5 CLEC17A CLGN CLIP2 CLK3 CLNS1A CLPB CLVS2 CMAS CMTM2 CMTM3 CNGA3 CNN3 CNRIP1 CNTFR CNTLN COA1 COA7 CORO1C COX7B2 COXFA4L3 CPB2 CREB5 CRHR2 CRYGD CRYZ CSE1L CSGALNACT1 CSMD1 CSMD2 CSNK2A3 CTBP2 CTNND1 CTNND2 CUEDC1 CWC22 CWF19L2 CXCL17 CYP2J2 CYP8B1 CYRIB DAAM2 DACH1 DACT2 DAGLB DBF4 DBF4B DCAF10 DCAF16 DCAF5 DCK DCLK1 DCLK2 DCP2 DCTN2 DCX DDAH1 DDB2 DDX47 DEK DEPDC1 DEPDC4 DEPDC5 DERL2 DHRS7B DHX36 DKK3 DLG3 DLG5 DLGAP1 DLGAP5 DLL1 DLX1 DLX2 DLX4 DNAJC28 DNLZ DNM1L DOCK2 DONSON DPH5 DPM1 DPPA4 DPYSL5 DRAM2 DRD3 DTX3 DUSP10 DYNC1I2 DYRK1A E2F7 EARS2 EBPL ECI2 ECT2 EDNRB EEPD1 EFNB2 EFTUD2 EGF EGFR EHHADH EIF2A ELAC2 ELL2 ELMO1 ELMO2 ELOVL2 EML6 ENAH ENHO ENKUR ENOX1 EPC1 EPHA5 EPHB1 EPHB3 EQTN ERCC6L2 ERICH3 ETFDH ETV1 ETV5 EVA1C EVL F2 FAAH2 FABP7 FAM110B FAM120C FAM13C FAM181A FAM181B FAM184A FAM184B FAM217A FAM219A FAM24B FAM76B FAM81A FAM91A1 FANCA FANCB FANCD2OS FARSB FAT3 FAT4 FBXL3 FBXO15 FBXO21 FCAR FCN2 FECH FEZ1 FEZF2 FGF23 FGF6 FIGNL1 FJX1 FLAD1 FMN2 FOXK1 FOXM1 FREM3 FRMPD1 FRS2 FSD1L FSTL5 FUT8 FUT9 FZD3 FZD8 G2E3 G3BP1 GAB1 GABRB1 GALNT2 GALR1 GAN GAREM2 GATC GCA GCC1 GCDH GCNT7 GFAP GFI1B GGH GIN1 GINS1 GJC1 GLDC GLI2 GLI3 GLIS3 GLYATL1 GLYATL2 GMNN GNA12 GNAI3 GNAO1 GNAQ GNLY GNPDA1 GOLGA7 GOLGA8K GOLGA8O GOLM1 GPAT4 GPC4 GPM6A GPR19 GPR39 GPR88 GPSM2 GPT2 GRAMD4 GRB10 GRHL2 GRIA1 GRIN2B GSX2 GTF2A1 GTF2I GTF3C2 GTF3C5 GTPBP8 GTSE1 H1-0 H2AC21 H2BC21 HAAO HABP4 HAPLN1 HAPLN3 HARS1 HBG2 HCFC2 HDAC3 HDGF HDIP1 HERC6 HES5 HIBCH HMBOX1 HMGB2 HMGCL HMMR HNRNPA3 HNRNPR HOXB5 HOXB6 HOXB7 HOXB8 HPD HPS4 HPS5 HRK HS6ST2 HTT HYCC2 IAH1 ICE2 ID2 ID4 IDH1 IDO1 IER2 IFFO1 IFNGR1 IFNGR2 IFNK IFT88 IGBP1 IGSF11 IL10RB IL18 IL20RB IL40 IL7 ING4 INHBB INHBC INMT INPP4A INTS10 INTS8 INTS9 IPCEF1 IQGAP3 IRAK1BP1 IREB2 IRS2 ITGA2 ITGA6 ITGB5 ITPR2 JADE1 JAKMIP2 JCHAIN KAT6B KAT7 KATNBL1 KBTBD11 KBTBD8 KCNE5 KCNG1 KCNH7 KCNIP2 KCNJ1 KCNJ10 KCNJ8 KCNN3 KCNQ3 KIAA0040 KIAA0586 KIAA1549L KIDINS220 KIF18B KIF1B KIF20B KIF21A KIF23 KIF24 KIF4A KIF5B KIZ KLF13 KLHL20 KLHL7 KLRG1 KMT2C KRR1 KYAT1 L3MBTL3 LAMP5 LAMTOR3 LARP7 LARS1 LARS2 LCORL LDAH LDLRAD3 LEP LFNG LHPP LHX2 LHX6 LILRA6 LILRB5 LIMD1 LIN9 LIPE LMO2 LMO4 LONRF2 LRCH3 LRIF1 LRIG1 LRIG2 LRP4 LRPPRC LRRC1 LRRC37A LRRC3B LRRC63 LRRCC1 LTBP1 LYN MAB21L3 MACF1 MACIR MAGEC3 MAGI1 MAGI3 MAML2 MAML3 MAN1C1 MAP1B MAP2 MAP2K5 MAP3K14 MAP3K4 MAP4K5 MAP6D1 MAP7D3 MAPK8IP3 MARCHF9 MARK3 MB21D2 MBNL1 MCF2L2 MCM10 MCUB MED13L MED19 MED27 MEIOC MEIS1 MEIS2 MELK METAP1D METTL21A METTL25 MEX3A MFHAS1 MFSD6 MMD2 MMP15 MMS22L MOB3B MOCS3 MON1A MOXD1 MPC1 MPHOSPH9 MPPED2 MPV17 MR1 MRLN MRPL1 MRPL19 MRPL36 MRPS18A MRPS27 MRPS28 MSI2 MSTN MT1E MT1F MT1M MT2A MT3 MTERF1 MTR MTRFR MTRR MYB MYBPC1 MYLK2 MYO10 MYO16 MYO1E MYO3A MYOG MYZAP MZT1 NAA16 NAP1L4 NAPB NAPG NAV3 NCALD NCAM1 NCAPD2 NCAPG NCAPG2 NCK1 NDP NDRG4 NDST1 NDST2 NEDD1 NEDD4L NEDD9 NEIL3 NEK1 NEK6 NELL1 NEU3 NFIA NFIB NFIX NFYB NHLRC3 NIN NINL NKAIN3 NKIRAS1 NLGN1 NLGN4X NLRP5 NOL11 NOP2 NOSTRIN NOTCH1 NOVA1 NPAS3 NPY NR1H3 NR2C1 NR2F1 NTRK1 NUDT12 NUDT2 NUDT21 ODF2L OLIG1 OLIG2 ONECUT2 OR52A1 OR52H1 OR5H1 OR6J1 ORC2 ORC6 OSBPL6 OSGIN2 OTUB1 OTX1 P2RY1 PAFAH2 PAG1 PAK3 PANK3 PAPPA2 PARP11 PARS2 PARVG PATE3 PAXBP1 PBK PBX1 PCDHB1 PCDHB3 PCDHB9 PCDHGA1 PCDHGA10 PCDHGA11 PCDHGA8 PCDHGB1 PCDHGB7 PCID2 PCNA PCNX1 PCYT1B PDCD10 PDE10A PDE3A PDE3B PDE4B PDE9A PDHX PDP1 PEA15 PEG10 PELI2 PELP1 PEX2 PEX3 PEX7 PFKFB1 PFKFB3 PHACTR1 PHF20L1 PHIP PHLDA1 PHLPP1 PHTF1 PHTF2 PHYHIPL PI4K2B PIANP PIBF1 PID1 PIF1 PIGK PIGM PIK3C2B PIKFYVE PITPNC1 PJA1 PKD1 PLCE1 PLCG1 PLD4 PLEK PLEKHG1 PLEKHO1 PLN PLPP3 PLSCR1 PMP2 PNO1 PNOC POLA1 POLG POLH POLM POLR1C POLR3A POPDC1 POU3F2 POU3F3 POU4F3 POU5F2 PPP1CB PPP2R2B PPP2R2D PPP2R3C PRDM7 PREX1 PREX2 PRKCA PRKD1 PRKRIP1 PROK1 PROKR2 PROSER1 PRR14L PRR5L PRSS54 PSAT1 PSMD11 PSMD2 PSRC1 PSTK PTCD2 PTGER1 PTGR2 PTH2R PTK2B PTPN11 PTPN12 PTPRC PTPRZ1 PTTG2 PUM2 PYGL QKI QTRT2 R3HDM2 RAB28 RAB6A RAB6C RABEP1 RAC1 RAD51AP1 RAD51B RAE1 RALGAPA1 RALGAPA2 RANBP6 RAP1GDS1 RAPGEF1 RARS1 RASA2 RASGEF1C RASSF10 RB1CC1 RBKS RBL1 RBM12B RBM22 RBM27 RCN2 RELT REPS1 REV3L RFX3 RFX4 RGMA RGS16 RGS20 RGS6 RHBDL3 RHBG RHCE RHCG RHEBL1 RIMKLB RIPK2 RIT2 RLN1 RMP64 RND1 RNF168 RNF180 RNF182 RNF217 RNF38 RNF4 RNPEPL1 RPAIN RPE RPL3L RPRM RPS6KA2 RRM2B RRP15 RS1 RSRC2 RSRP1 RTN4 RTTN RUBCNL RUFY4 RWDD3 S100G S1PR1 SACK1A SACM1L SAGE1 SALL1 SALL2 SAP30 SBF2 SCAMP2 SCN1A SCN9A SCRG1 SCYL3 SEMA6A SERP1 SERPINC1 SERPINF2 SESTD1 SETBP1 SETD6 SEZ6L SFI1 SFRP1 SFTPB SGCE SH3GLB1 SH3RF1 SH3RF3 SHF SIPA1L1 SLAIN1 SLAMF6 SLC11A1 SLC13A3 SLC14A2 SLC1A2 SLC24A3 SLC25A12 SLC25A26 SLC25A30 SLC30A10 SLC30A6 SLC34A2 SLC35F1 SLC35G2 SLC44A1 SLC44A3 SLC47A2 SLC60A2 SLC9A6 SLCO1C1 SLCO5A1 SLU7 SMARCA2 SMARCD3 SMCO2 SMOC1 SMYD5 SNAPC3 SNCAIP SNRNP48 SNX31 SOCS4 SORBS1 SORCS1 SORL1 SOX10 SOX2 SOX21 SOX3 SOX5 SOX6 SOX9 SPACA3 SPAG5 SPAG9 SPATA24 SPATS1 SPC25 SPDYA SPDYE1 SPECC1 SPINK1 SPIRE1 SPRING1 SPRY2 SPTSSB SRD5A2 SREBF2 SRFBP1 SRGAP3 SRI SRSF12 SRSF2 SRSF4 SSMEM1 ST6GALNAC5 ST8SIA1 ST8SIA4 STARD5 STARD6 STARD8 STIL STK17A STK39 STX18 STX19 STXBP6 SUMF1 SUMO4 SWT1 SYCE2 SYPL1 SYT11 TADA2A TAF1B TAF3 TAOK1 TASP1 TBX4 TCERG1 TCF12 TCF23 TCF4 TCOF1 TDP2 TECTB TEK TERB1 TFAP2C TFB1M TFIP11 TGFB2 THBS3 THRSP THUMPD3 TIAL1 TIGAR TIGIT TIMM21 TLE3 TMEM119 TMEM131 TMEM132B TMEM144 TMEM158 TMEM161B TMEM196 TMEM222 TMEM255B TMEM260 TMEM41A TMEM53 TMEM79 TMTC2 TMTC4 TMX1 TNFSF13B TNPO1 TOMM34 TOP1 TOPBP1 TOX TP53BP2 TP53INP1 TPST1 TPX2 TRA2A TRAF3IP2 TRAIP TRDMT1 TRIM14 TRIM2 TRIM22 TRIM44 TRIM63 TRIM9 TRMT61B TRMU TROAP TSC1 TSC22D2 TSFM TSHR TSPAN18 TSPAN3 TSPAN31 TSPAN5 TSR1 TTC21B TTC7B TTF1 TTLL11 TTYH1 TTYH3 TUBAL3 TXLNB UBAC1 UBAP2 UBE2D4 UBE2T UBE3C UBIAD1 UBOX5 UBR3 UBR5 UCP2 UFSP2 UHMK1 UMPS USH1C USP26 USP28 USP3 VANGL2 VAPA VAV2 VAX2 VBP1 VCAM1 VCAN VEZF1 VNN1 VOPP1 VPS13C VPS13D VPS37B VPS45 VWA3B VWA8 VWCE WASF2 WDR33 WDR4 WNT7B XKR5 XPO5 XRCC2 XRCC4 XRN1 YTHDF2 YTHDF3 YY1AP1 ZAP70 ZBED8 ZBTB20 ZC3H12C ZCCHC4 ZDHHC13 ZDHHC21 ZFHX4 ZGRF1 ZHX1 ZHX3 ZNF112 ZNF148 ZNF155 ZNF180 ZNF207 ZNF221 ZNF222 ZNF223 ZNF227 ZNF235 ZNF24 ZNF250 ZNF251 ZNF285 ZNF367 ZNF397 ZNF408 ZNF438 ZNF45 ZNF462 ZNF470 ZNF486 ZNF506 ZNF513 ZNF516 ZNF532 ZNF609 ZNF706 ZNF713 ZNF737 ZNF770 ZNF800 ZNF93 ZPR1 ZRANB1 ZRSR2

Column: media-2.xlsx-Table_S2_-_Peaks-Unnamed_10
Caption: as well as an expanded set of 40 paired cell-signaling antibodies (Fig 2A and **Table S1**)
Genes (671): ABCA4 ABCA6 ABHD2 ABRACL ACP2 ACSL1 ACSS3 ADAMTS14 ADAMTS8 ADGRD2 ADPRHL1 ADRA2A AEBP1 AFAP1L2 AFF1 AGAP3 AGPAT2 AK5 AKAP9 AKR1C3 ALG2 ALKBH7 ALX4 ANKK1 ANKRD10 ANO4 ANXA1 ANXA2 AP2M1 AP2S1 APEH AQP1 ARAP3 ARHGAP29 ARHGAP8 ARL14EP ARL6IP4 ASB13 ASCL2 ASPHD1 ATMIN ATOX1 ATP10D ATP11C ATP13A5 ATP1A1 ATP1B3 ATP23 ATP2B1 AVPR1A AXIN2 AZI2 B3GNT9 BACH1 BAG3 BAMBI BBLN BBOF1 BCAM BCO1 BCO2 BFSP2 BHLHE40 BICDL1 BLCAP BTBD18 C10orf105 C16orf46 C1orf122 C5AR1 C5orf22 C5orf58 CA14 CACNA1E CACNA1G CALB1 CALCB CAMK1D CAPS CAPZA1 CASP9 CAT CBLB CBR3 CCDC122 CCDC183 CCDC28A CCDC3 CCDC33 CCDC40 CCDC6 CCDC74B CCDC85C CD40 CD59 CD83 CDC42EP5 CDH22 CDK15 CDKN1C CDKN2B CDV3 CEBPZOS CEP41 CERCAM CERK CFAP44 CFAP61 CFAP77 CFAP96 CFI CFLAR CFTR CGNL1 CHCHD1 CHRM2 CHRM3 CHRNB4 CHST11 CHSY1 CIB4 CIMIP7 CIZ1 CKAP4 CLCN7 CLIP4 CLPP CLSTN1 CLTB CLVS1 CMC4 CMKLR1 CMPK1 COL15A1 COL1A2 COL25A1 COL2A1 COPA COX7A2L CPA2 CPXM2 CRABP2 CREBL2 CRIP1 CSRP3 CSTB CTBS CTDSP1 CTIF CTNNAL1 CUBN CXCL16 CXXC5 CYB5A CYP1B1 CYP2C9 CYSTM1 DCAF8 DCT DCTN3 DCUN1D2 DDR2 DDX17 DERL1 DEUP1 DGKG DGKI DHRS1 DNAH9 DNAI1 DNAI3 DNAJC4 DOC2B DOK4 DPCD DRC1 DRC5 DRC7 DSC2 DSN1 DSP DUSP23 DYNLL1 ECHDC2 ECM1 ECSCR EDN2 EFNA5 EGFL7 EIF4G1 EIF4G2 ELOVL5 EMILIN1 ENO4 ENTPD1 EOGT EPB41L4A EPB41L4B EPHA4 EPHX2 ERC2 ERMP1 ERP29 ESCO1 EVA1A EXPH5 EYA4 F5 FAAH FAAP20 FADS3 FAM107B FAM149A FAM174B FAM43A FANK1 FAP FBLIM1 FBRSL1 FBXL22 FBXO2 FBXO44 FBXW4 FCRL6 FGD6 FGF12 FGFR1 FLRT2 FLRT3 FOSL2 FOXO1 FRAS1 FRMD6 FRRS1L FTH1 FZD1 G0S2 GALNT3 GCH1 GCLC GDA GDE1 GFPT2 GHRHR GID4 GLI1 GLRB GMEB1 GMNC GMPR GNS GOLGA2 GOLT1A GOT2 GPNMB GPR137 GPR143 GPR180 GPR61 GRIK1 GRM8 GTF2IRD1 GTPBP2 GYPE HDAC7 HDDC2 HEXIM1 HEXIM2 HIPK1 HMGCS2 HOOK1 HS3ST2 HSP90AB1 HSP90B1 HSPA12A HSPA12B HSPA14 HTR3B HYCC1 ID3 IDS IFI27L1 IFT74 IGF1 IGFBP2 IL11RA IL17RD IL2RA IMPDH1 INAFM1 INO80C INPP5K INSRR ISCA1 ISCU ITGA3 ITPR1 JAK1 JARID2 JRKL KCNAB2 KCTD12 KDELR3 KIAA1614 KIF1C KLF11 KLF3 KLHDC7A KLHDC8B KLHL15 KLHL29 KTN1 LAMA4 LCNL1 LENG8 LEPR LGALS3BP LGALS8 LGI1 LGMN LIAT1 LIMK2 LMNA LOXL1 LPIN1 LPL LRRFIP1 LRRN2 LRWD1 LYPLA2 LZTFL1 MACROD1 MAJIN MALSU1 MAN2B1 MATCAP2 MATR3 MC1R MCF2 MCOLN3 MEF2D MEGF6 MEST MET MGST2 MICAL2 MIPEP MLEC MMADHC MOB1A MORF4L1 MROH7 MRPL48 MSRB3 MTA1 MTFR1L MUC20 MYC MYLIP MYO18A MYO1C MYO1D MYO3B MYO5C MYRFL MZT2B NANOS1 NAP1L1 NARS2 NCOA7 NCSTN NDUFB3 NDUFS6 NECTIN2 NET1 NEURL2 NFATC4 NFKBIA NHERF2 NMNAT1 NOD1 NOS1 NPAS2 NPFFR1 NR3C1 NRDE2 NUB1 NUCB2 NYNRIN NYX OAZ2 OLFML3 ORAI1 ORAI2 OS9 OSBP2 OTX2 OVCH1 OXSM P3H2 P3H3 PAMR1 PANK4 PAQR5 PARD6B PCBD1 PCDH12 PCSK9 PDCD4 PDGFA PDK1 PDK2 PDXK PDZD8 PDZRN4 PEAK1 PEAR1 PELO PERP PGBD5 PGD PGM2L1 PHF10 PIERCE1 PIGT PINK1 PITHD1 PKIB PKNOX2 PLA2G4A PLEKHA1 PLEKHA2 PLEKHA7 PLOD1 PLTP PLXNA1 PNPLA3 PNPLA4 POFUT4 POLL POMGNT2 PPIB PPM1B PPM1H PPP1R13B PPP1R3B PPRC1 PRCC PRDX3 PRDX5 PRDX6 PREP PRF1 PRICKLE2 PRKAR1A PRKCQ PRKCZ PRMT6 PRND PROCA1 PROS1 PSAP PSMB7 PTGDS PTGES2 PTGR1 PTPN1 PTPN2 PTPN3 PTPRU PURA PXN RAB13 RAB34 RAB3C RAB3IP RABAC1 RABGAP1L RAPGEF5 RASA4 RASGRP3 RASSF3 RBBP7 RBM20 RBMS3 RC3H1 RCC1 RCN1 REDIC1 REL RER1 RFPL2 RFPL4B RFTN1 RFX8 RGPD4 RGS9 RHOF RILP RLBP1 RNASEL RNASET2 RNF10 RNF216 RNF44 ROR1 ROR2 RPH3AL RPL13 RPL15 RPL4 RPL6 RPLP1 RPS12 RPS20 RPS6KA3 RRAS2 RSPO4 RYR2 SAMD3 SAMHD1 SCARB1 SCPEP1 SEC14L6 SEC22B SEC61B SERPING1 SEZ6L2 SGK1 SGPP2 SH2D2A SH3GLB2 SHB SHC1 SHTN1 SIAH2 SIDT1 SIGMAR1 SIL1 SKI SLC12A5 SLC12A8 SLC14A1 SLC16A10 SLC19A2 SLC29A1 SLC2A10 SLC35E4 SLC35G1 SLC35H1 SLC36A1 SLC39A12 SLC48A1 SLC4A2 SLC51B SLC5A6 SLC67A1 SLC67A2 SLC6A20 SLC9A1 SLC9D1 SLIT3 SMAD3 SMAD6 SMCO4 SMTN SMTNL2 SNU13 SPARC SPATA20 SPATA25 SPATA33 SPATA6L SPG21 SPIRE2 SPNS2 SPTLC3 SRC SRRD SSH1 STARD10 STEAP1 STING1 STRA6 STRN4 SULF1 SUSD4 SYDE2 SYNPO SYT14 SYTL3 TACC2 TAF12 TAPBPL TAX1BP1 TBATA TBC1D2 TBC1D30 TCF25 TCN2 TCP11L2 TEAD4 TECR TEF TES TFEC TG TGDS TGS1 TM9SF2 TMBIM1 TMEM14C TMEM185A TMEM200B TMEM214 TMEM258 TMEM50B TMEM98 TMF1 TMSB4X TMUB1 TNFRSF14 TNFSF15 TNRC6C TP53I11 TPD52L1 TPM1 TPRG1L TPST2 TPT1 TRADD TRAM2 TRIB1 TRIP10 TRPM1 TRPM6 TSC22D3 TSPAN9 TSR2 TTLL9 TTN TYSND1 UBC UBE2J1 UBQLNL ULK4 UNC119 USF3 USH2A USP46 VEGFA VIL1 VSX2 WDR72 WDR86 WDTC1 WIF1 WNT2B YWHAZ ZBTB34 ZBTB38 ZC3H12A ZDHHC12 ZDHHC7 ZER1 ZFAND5 ZFHX3 ZFYVE28 ZNF224 ZNF593 ZNF697

Column: media-2.xlsx-Table_S2_-_Peaks-Unnamed_16
Caption: as well as an expanded set of 40 paired cell-signaling antibodies (Fig 2A and **Table S1**)
Genes (1677): AAGAB AANAT ABCA4 ABCA7 ABCB1 ABCC5 ABCD4 ABCG4 ABHD14A ABLIM1 ABR ABTB1 ACE ACOT11 ACOT4 ACOT6 ACOT9 ACOX2 ACTL10 ACTL6A ACVR1 ADAM11 ADAM28 ADAMTS1 ADAMTS17 ADAMTS5 ADAMTSL5 ADARB1 ADCK1 ADCYAP1 ADGRL3 ADH1B ADIPOR1 ADORA3 ADPGK ADPRHL1 ADRA2C ADTRP AEBP2 AFF1 AGR2 AGTRAP AHSA1 AIG1 AJUBA AK7 AKAP14 AKAP9 AKIRIN2 AKNA AKR1C4 AKT1 AKT2 ALDH3B1 ALPP ALX4 AMBRA1 AMHR2 AMMECR1 ANAPC2 ANKMY1 ANKRD1 ANKRD16 ANKRD18B ANKRD27 ANKRD30BL ANKRD37 ANKRD45 ANKRD52 ANKRD61 ANKZF1 ANO2 ANTXR1 ANXA11 ANXA4 AP1G2 AP1S3 AP3B1 AP3D1 AP3M2 APEH APLP2 APOA4 APOBR APP APRT AQP1 AQP5 ARHGAP10 ARHGAP22 ARHGAP28 ARHGAP35 ARHGEF18 ARHGEF3 ARHGEF38 ARID1B ARL4C ARMC3 ARNT ARSB ARSG ARSI ART3 ART4 ARV1 ASB13 ASB6 ASCL2 ASXL3 ATE1 ATP11A ATP11C ATP13A4 ATP13A5 ATP2A1 ATP2B2 ATP2B3 ATP2C1 ATP6V1C2 ATP7B ATRIP ATXN2L B3GNT9 B4GALT6 BACH1 BAD BAIAP2 BAMBI BCAM BCAR1 BCAS4 BCAT2 BCL9L BCO1 BCO2 BCOR BCR BEND7 BEST4 BFSP2 BICDL1 BLNK BMF BMP4 BMP7 BNC1 BPGM BRD10 BST2 BSX BTC BTD BTG1 C14orf180 C16orf46 C16orf90 C19orf73 C1QTNF9 C1orf115 C20orf203 C20orf96 C2orf15 C2orf81 C5AR1 C5orf15 C5orf22 C7orf57 CA11 CA13 CA14 CA2 CA3 CABLES1 CACHD1 CACNA1D CACNA1F CACNA1H CACNA2D2 CACNA2D4 CACUL1 CADPS2 CALB1 CALHM2 CALML4 CAMK1G CAND2 CAPN12 CAPN15 CAPRIN2 CAPZA1 CARM1 CAST CASZ1 CAT CATIP CATSPERG CBLB CBLN1 CCBE1 CCDC117 CCDC141 CCDC149 CCDC178 CCDC180 CCDC181 CCDC183 CCDC28A CCDC30 CCDC33 CCDC40 CCDC51 CCDC66 CCDC68 CCDC71 CCDC8 CCDC85C CCDC91 CCK CCND1 CCNL2 CCSER1 CD151 CD164L2 CD274 CD300LF CD302 CD320 CD33 CD4 CD53 CD74 CD83 CDADC1 CDC26 CDH15 CDH18 CDH22 CDH23 CDH24 CDH6 CDHR1 CDK18 CDK5RAP2 CDKN1C CDO1 CDR2 CDR2L CDRT4 CDS1 CEBPE CELF6 CEP126 CEP41 CERK CERKL CERS2 CERS4 CES3 CFAP107 CFAP144 CFAP157 CFAP221 CFAP43 CFAP45 CFAP52 CFAP53 CFAP54 CFAP57 CFAP61 CFAP65 CFAP70 CFAP74 CFAP91 CFAP96 CFAP99 CFB CFDP1 CGNL1 CHD4 CHID1 CHKA CHRAC1 CHRM3 CHRNA5 CHST11 CHST5 CHTF18 CHTF8 CIB4 CIBAR2 CIMAP3 CIMIP6 CIMIP7 CISD2 CLCN3 CLCN7 CLCNKB CLDN1 CLDN16 CLDN19 CLDN2 CLDN23 CLDN3 CLDN4 CLDN5 CLEC11A CLEC18A CLEC18B CLEC18C CLEC19A CLIC6 CLIP4 CLK1 CLMB CLN5 CLN6 CLPP CLSTN1 CLSTN2 CLSTN3 CLTCL1 CLYBL CMKLR2 CMTM6 CMTM7 CMTM8 CNGB3 CNKSR3 CNNM2 CNTN3 CNTNAP5 COBLL1 COG2 COG8 COL17A1 COL18A1 COL2A1 COL7A1 COL8A2 COL9A2 COLEC12 COLGALT2 COLQ COMMD1 COMMD10 COMT COQ4 COX17 CPA2 CPEB1 CPEB2 CPLX4 CPM CPNE1 CPNE8 CPSF3 CPT1C CPVL CPXM2 CRABP2 CRACR2A CRADD CRAT CREBL2 CREG1 CRIM1 CRIP3 CRX CRYGS CSRP3 CTF1 CTNNAL1 CTRB1 CTSD CTSF CTSV CUX1 CUX2 CXADR CXCL14 CXCL16 CYB561 CYB5R2 CYBA CYP11A1 CYP27A1 CYP2A6 CYP2W1 CYP4F12 CYS1 CYSTM1 DAAM1 DAB2 DAPK3 DAPL1 DAZL DCAF8 DCT DCUN1D2 DDIT4L DDX60L DENND1A DENND3 DENND4C DEUP1 DGCR6 DGKG DHFR DHRS1 DHRS12 DHRS2 DHRS3 DHX32 DHX34 DHX58 DIRAS3 DISP1 DLK1 DMBX1 DMRT3 DMWD DMXL2 DNAAF1 DNAH12 DNAH14 DNAH3 DNAH9 DNAI4 DNAJB13 DNAJB4 DNAJC30 DNAJC7 DNALI1 DNASE1 DNMT3A DNPH1 DOCK8 DOCK9 DPCD DPP7 DPY30 DRC1 DRC11 DRC12 DRC3 DRG2 DSC2 DSN1 DTNB DTNBP1 DUSP10 DUSP23 DYDC2 DYNC2LI1 DYNLT4 DYNLT5 DYRK1B DYRK3 E2F8 EBLN2 ECEL1 ECHDC1 ECHDC2 EFHC1 EFHD1 EFNA1 EFNA4 EFS EGFL8 EIF2B5 EIF4A2 EIF4G1 ELMO3 ELMOD3 ELOVL5 ELOVL7 ELP4 EMC2 EMG1 EML1 EML4 EMX2 ENGASE ENO4 ENOSF1 EPAS1 EPB41 EPB41L4A EPB41L4B EPGN EPHB4 EPHX2 EPHX4 EPOR ERC2 ERCC6 EREG ERICH5 ERLN ERMN ERMP1 ESCO1 ESF1 ETS2 EWSR1 EXOC3L1 EXOSC10 EXPH5 EXT1 EXTL1 EYA4 F5 FAAH FABP1 FADD FAM117A FAM124A FAM13A FAM149A FAM151B FAM161A FAM171A2 FAM180A FAM20A FAM234A FAM234B FAM76A FAM81B FAM89A FAN1 FARS2 FASTKD5 FBXO2 FBXW4 FCHSD2 FCRL4 FGD4 FGF13 FGF2 FGFR2 FGGY FITM1 FKBP5 FKRP FLNB FLRT3 FMN1 FMO1 FNDC5 FOLR1 FOSB FOXD4 FOXJ1 FOXJ3 FOXO1 FOXO3 FRMPD3 FSBP FSCB FSD2 FSTL4 FUBP1 FUT5 FXN FYCO1 FZD1 FZD2 G0S2 GALK1 GALM GALNS GALNT10 GALNT14 GALNT18 GALNT5 GARIN5A GARRE1 GATAD2B GCHFR GCLC GCNT2 GCNT4 GDE1 GDF5 GDF6 GDF7 GHR GIGYF2 GJA1 GLB1 GLRB GMNC GMPR GMPS GNAZ GNB3 GNGT1 GNPAT GNS GOLGA8A GOLT1A GPA33 GPAT3 GPBP1L1 GPCPD1 GPNMB GPR146 GPR160 GPR3 GPR63 GPRASP1 GPRASP2 GRAMD1B GRB14 GREB1 GRIN3A GRIPAP1 GRM8 GRN GRP GRTP1 GSE1 GSG1L2 GSTCD GTF2IRD1 GTPBP2 GUCY2C GULP1 HBQ1 HDAC4 HDC HDDC2 HECTD1 HECTD4 HEMK1 HEPHL1 HEXA HEXB HEXIM2 HHATL HIF1A HIF3A HKDC1 HLCS HMGCS2 HNRNPM HOGA1 HOMER2 HOMEZ HOOK1 HOXB3 HPGD HS3ST2 HS3ST3A1 HS6ST3 HSBP1 HSD17B8 HSDL2 HSPA12A HSPA8 HSPB2 HTR2C HUWE1 HYAL2 HYCC1 HYDIN HYLS1 IARS2 ICA1L ICAM5 IDI2 IFI30 IFT57 IFT70A IGF1R IGF2BP2 IGFBP7 IGSF21 IGSF6 IGSF9 IHO1 IL15RA IL17RD IL1RAP IL1RAPL2 IL26 IL2RA IL34 IMMP1L IMMP2L INO80C INSR INTS3 IP6K3 IPCEF1 IQCF1 IQCH IRF6 IRF8 IRS1 ISG20L2 ISM2 ITFG2 ITGA2B ITGA3 ITM2B ITPKC ITPR1 ITPRIP ITSN2 IZUMO1 JADE2 JDP2 JMJD8 KANK1 KAT2A KCNA1 KCNA5 KCNC3 KCNG3 KCNG4 KCNIP1 KCNJ13 KCNK15 KCNMB4 KCNQ1 KCNQ4 KCNS3 KCNU1 KCTD2 KCTD8 KDM3A KDR KHK KIAA1217 KIAA1614 KIF12 KIF17 KIF26B KIF27 KL KLC4 KLF11 KLHDC7A KLHDC8B KLHL15 KLHL28 KLHL29 KMT2E KRT18 KRT5 KRT8 KRT81 KRTAP10-4 KTN1 LAG3 LAMB1 LANCL3 LARGE1 LARGE2 LARP1 LATS2 LCNL1 LDB1 LDB2 LDLRAP1 LENEP LGALS4 LGI1 LGMN LGR5 LHFPL2 LHX9 LIAT1 LIG1 LIMK2 LLGL2 LMAN1L LMNTD2 LMO1 LMX1A LOXL1 LPCAT3 LPGAT1 LRCH2 LRCH4 LRGUK LRIG2 LRIG3 LRP1B LRP2BP LRP5 LRRC10 LRRC18 LRRC28 LRRC4 LRRC46 LRRC52 LRRC56 LRRC71 LRRC73 LRRN2 LTA LTB4R LUC7L3 LYNX1 LYPD6 LYPLA1 LYZL4 LZTS2 MAD1L1 MAFK MAGI2 MAK MAML1 MAP3K1 MAP3K19 MAP3K8 MAP7 MAPRE2 MARCHF11 MARCHF7 MARVELD1 MAST4 MATR3 MBNL2 MBP MBTPS1 MCF2 MCF2L MCFD2 MCM6 MCTP1 MDGA1 MDP1 MED12L MED25 MEOX2 MEST MET MFAP3L MFRP MFSD11 MGMT MGST2 MIA2 MIB2 MICA MICAL2 MID1 MID2 MIPEP MITF MLANA MLLT1 MLLT10 MLXIPL MLYCD MMEL1 MMP21 MMP24 MOGAT3 MOK MORN1 MORN2 MOSPD1 MOV10 MPDZ MPI MPP2 MPP3 MPP7 MPV17L2 MPZL2 MRAP MROH7 MRPL28 MRPL38 MRPL48 MRPL50 MRPL53 MRPS25 MRPS6 MSI2 MSRB3 MTFR1L MTFR2 MTHFD1L MTHFR MTMR1 MXRA7 MYCBPAP MYH3 MYLIP MYLK3 MYO10 MYO1D MYO3B MYO5C MYOC MYOZ2 MYRFL MYRIP N4BP2L1 NAA60 NAAA NADK NAGS NANOS1 NARS2 NASP NCF2 NCKAP5 NCKAP5L NCKIPSD NCOR2 NCSTN NDUFAF4 NECAB1 NECAB2 NECTIN1 NECTIN2 NEIL1 NEK10 NEK11 NEK7 NEK9 NELL2 NET1 NEUROG1 NFAT5 NFATC2 NFATC2IP NFE2L1 NFE2L3 NFKB1 NFKBIA NFS1 NFYC NGLY1 NHLRC4 NHS NHSL3 NISCH NLRC3 NLRP14 NMB NME7 NME9 NMRK2 NOD1 NOS1 NOS3 NOTCH2 NPIPB3 NPIPB5 NPIPB6 NPIPB9 NPM3 NPNT NR3C2 NR4A1 NRIP1 NSMCE2 NSUN5 NSUN7 NT5C2 NTF3 NTF4 NTN5 NTNG1 NTPCR NUDT19 NUDT4 NUP205 NUP210L NUP62 NUP62CL NUPR2 NWD1 NXF1 NXN NYX OBSCN ODAD3 OGDHL OGFOD3 OPRM1 OR2AT4 ORMDL3 OSBP2 OSBPL10 OSBPL1A OTOGL OTX2 OVCH1 OVCH2 OXSM P3H2 P3H3 P4HTM PABIR1 PABIR2 PABIR3 PABPN1 PACSIN1 PALLD PALS1 PAN2 PANK1 PANK4 PARD3B PARD6B PARM1 PARP3 PARVA PATJ PAX6 PBX4 PCBP4 PCCA PCDH15 PCDH7 PCED1A PCM1 PCP4 PCSK1N PCSK2 PCSK5 PDCD4 PDE11A PDE2A PDE4D PDE6B PDE6G PDE6H PDGFA PDGFC PDK2 PDK3 PDP2 PDZD8 PDZRN3 PDZRN4 PER3 PEX14 PEX5 PGM5 PHACTR2 PHF1 PHF10 PHF11 PHF21A PHF7 PHRF1 PI4K2A PIAS1 PIDD1 PIERCE1 PIEZO1 PIGV PIK3CB PILRA PIP4K2A PIP5K1B PKHD1 PKIB PKM PKNOX2 PKP4 PLA1A PLA2G12B PLA2G15 PLA2G4C PLA2G5 PLCB4 PLCH1 PLCL1 PLD2 PLD5 PLEKHA2 PLEKHA6 PLEKHG6 PLEKHH2 PLIN5 PLOD1 PLS1 PLS3 PLVAP PLXDC2 PLXNA1 PLXNB1 PM20D2 PNISR PNMA3 PNPLA3 PNPLA4 PNPLA6 POFUT2 POLL POLR2L POMT1 POMT2 POR PPFIBP2 PPL PPM1B PPM1J PPM1N PPP1CC PPP1R12B PPP1R13B PPP1R35 PPP1R3B PPP1R3E PPP1R3G PPP3CC PPP6R3 PRCC PRDM11 PRDM16 PRDM5 PRELID2 PREP PRICKLE2 PRKAA1 PRKAB1 PRKAG3 PRKAR1B PRKCQ PRKCZ PRKG1 PRMT3 PRMT6 PRMT7 PRMT9 PRND PRNP PROB1 PROS1 PRPH PRPS1 PRR29 PRRC2B PRSS12 PRTG PRX PSAP PSEN2 PTP4A3 PTPMT1 PTPN1 PTPN3 PTPN6 PTPRB PTPRG PTPRJ PTRH1 PXDN PXN PYROXD1 QTGAL R3HDM1 RAB11FIP1 RAB11FIP2 RAB17 RAB27A RAB34 RAB3GAP1 RAB3IP RAB40C RABL2A RABL6 RALGDS RAP1A RARB RARRES2 RASAL2 RASGRF2 RASGRP3 RASSF3 RAX RBBP8 RBM11 RBM20 RBM23 RBM47 RBM5 RBM6 RBMS1 RBMS3 RBP1 RBP2 RCAN2 RCCD1 RCHY1 RCVRN RD3 RDH10 REDIC1 REPIN1 REPS2 RERE RFPL2 RFTN1 RGL3 RGS7BP RGS9 RGS9BP RHBDF1 RHBDF2 RHBDL1 RHBDL2 RIBC2 RIC1 RIMS3 RIN2 RIN3 RINL RMND5A RNF10 RNF152 RNF183 RNF19B RNF212 RNF214 RNF31 ROBO3 ROGDI ROR1 RPA1 RPGR RPGRIP1L RPH3AL RPP25 RPS6KA1 RPS6KA4 RRAD RRAS2 RRP12 RRP9 RSPH1 RSPH3 RSPH9 RSPO2 RSPO3 RTN4RL1 RXRG S100A6 SALL4 SAMD12 SAMD3 SAMD5 SAMHD1 SATB2 SAXO1 SAXO6 SCAMP1 SCARB1 SCD5 SCGB2A1 SCIN SCMH1 SCN8A SCNN1A SCRN2 SDK2 SEC14L1 SEC14L4 SEC14L5 SEC14L6 SEC23A SEMA3B SEMA3F SERINC5 SERPINB1 SERPINB6 SERPINE3 SERPINF1 SERTAD3 SETDB2 SFMBT2 SFRP5 SFXN2 SGCD SGK1 SGSH SH2D4A SH3GL3 SH3RF2 SHANK2 SHB SHISA8 SHROOM4 SHTN1 SIAH2 SIK3 SIRAL2 SKOR1 SLC12A2 SLC12A4 SLC13A4 SLC16A10 SLC16A12 SLC16A5 SLC16A6 SLC17A4 SLC18A2 SLC18A3 SLC19A1 SLC19A2 SLC20A2 SLC22A17 SLC22A8 SLC23A2 SLC24A4 SLC24A5 SLC25A27 SLC25A29 SLC25A41 SLC25A48 SLC25A51 SLC26A11 SLC26A7 SLC27A2 SLC27A5 SLC28A3 SLC29A1 SLC29A4 SLC2A1 SLC2A12 SLC30A8 SLC31A2 SLC35E4 SLC35F2 SLC35F5 SLC35G1 SLC36A1 SLC37A4 SLC38A11 SLC39A1 SLC39A12 SLC39A3 SLC41A2 SLC45A4 SLC4A2 SLC4A5 SLC50A1 SLC5A3 SLC5A5 SLC5A6 SLC6A16 SLC6A20 SLC7A1 SLC7A5 SLC7A6 SLC7A6OS SLC7A8 SLC9D1 SLCO3A1 SLIT2 SLK SLTM SMAD3 SMAD6 SMC3 SMC6 SMCO4 SMIM3 SMIM5 SMOC2 SMPD2 SMPD3 SMPDL3B SMYD3 SMYD4 SNAI3 SNCA SND1 SNX25 SOCS5 SOD3 SORBS3 SORCS3 SOSTDC1 SOWAHB SOX8 SP5 SP7 SPACA5 SPAG6 SPATA12 SPATA18 SPATA20 SPATS2L SPC24 SPINT2 SPNS2 SPNS3 SPOCK3 SPPL3 SPRYD3 SPSB2 SPTLC3 SRC SREBF1 SRRD SSBP3 SSH1 ST3GAL1 ST7L ST8SIA2 STAC STAG2 STARD10 STARD13 STAT5A STAU2 STEAP1B STIM2 STING1 STIP1 STK16 STK33 STK39 STKLD1 STON2 STOX1 STOX2 STRBP STRN4 STT3B STX11 STYXL1 SULF1 SULT1E1 SUN1 SV2B SYCE1L SYNE2 SYNE3 SYNGAP1 SYNPO2L SYT17 TACC2 TACR3 TAF1C TAF4B TAMALIN TAMM41 TANC1 TAPBPL TARDBP TBC1D10A TBC1D2 TBC1D30 TBC1D9 TBKBP1 TCEANC TCF20 TCF7 TCTN1 TDP1 TDRD12 TDRD15 TDRP TEAD1 TEAD3 TEAD4 TEKT2 TEKT3 TEKT5 TESK2 TEX2 TFAP4 TFPI2 TGFBR2 TGFBR3L TH THADA THNSL2 THOP1 THRB TIGD2 TIMELESS TJAP1 TLK1 TLL1 TLR5 TMBIM1 TMC5 TMED1 TMEFF2 TMEM117 TMEM125 TMEM164 TMEM176A TMEM176B TMEM184A TMEM200A TMEM201 TMEM45B TMEM52 TMEM61 TMEM64 TMEM72 TMEM98 TMIGD2 TMIGD3 TMOD4 TMTC1 TNFRSF13C TNFSF15 TNIP2 TNNC1 TNNC2 TNRC6A TNS3 TPBG TPD52 TPD52L1 TPGS2 TPH2 TPPP3 TPRN TPST2 TRABD2A TRADD TRAF1 TRAF5 TRAM1L1 TRAM2 TRAPPC2 TRAPPC6B TRIB1 TRIM71 TRIM73 TRIP11 TRIP13 TRIP6 TRPC6 TRPM1 TRPM7 TRPV4 TRUB1 TSC22D1 TSGA10 TSHZ2 TSNARE1 TSPAN4 TSPAN9 TSPEAR TSR2 TSSK3 TTC16 TTC28 TTC7A TTLL3 TTLL4 TTLL5 TTLL6 TTLL9 TTN TTR TULP1 UBE2E2 UBE2J2 UBE3D UBR7 UBTD1 UBXN10 UCN2 UGCG UGT2A1 ULK3 ULK4 UMAD1 UNC119 UNC13D UNC5D UNK UNKL UPK3A USH2A USP32 USP33 USP34 USP43 USP46 USP5 USP50 USP53 USP54 UST UTP18 UVRAG VAMP1 VASN VAT1L VAV3 VEGFA VEGFB VIL1 VILL VPS18 VPS41 VRK2 VSIG8 VSX2 VTN VWA1 VWA3A VWA5B1 VWA5B2 WDR54 WDR81 WDR90 WDSUB1 WDTC1 WEE1 WFIKKN2 WHAMM WHRN WIF1 WLS WNT2B WNT9A WTIP WWC2 WWOX XDH XK YAP1 YEATS4 YOD1 ZBTB34 ZBTB44 ZBTB5 ZBTB7A ZBTB7B ZBTB9 ZDHHC12 ZFAND3 ZFHX3 ZFP36L2 ZFP41 ZFR2 ZFYVE16 ZFYVE21 ZFYVE28 ZMYND10 ZNF132 ZNF217 ZNF280D ZNF287 ZNF335 ZNF469 ZNF483 ZNF503 ZNF521 ZNF536 ZNF544 ZNF557 ZNF558 ZNF572 ZNF607 ZNF630 ZNF641 ZNF711 ZNF740 ZNF76 ZNF780A ZNF799 ZNG1A ZNRF2 ZSCAN18 ZZEF1
